Paper: PMC10893483
Gene lists read by software from the paper's tables and supplementary files (Rummagene). Names were converted to human gene symbols, whatever the organism studied; row order is not kept.

Column: molecules-29-00780.nxml-Table_3-Ligand
Genes (9): RELA, MMP9, ESR1, APP, HSP90AA1, PRKACA, PRKCA, MMP2, HNF4A
